Paper: PMC10559536 (part 5 of 9)
Gene lists read by software from the paper's tables and supplementary files (Rummagene). Names were converted to human gene symbols, whatever the organism studied; row order is not kept.

Column: 12864_2023_9663_MOESM2_ESM.xlsx-lps6_6vsUT-ensembl_gene_id
Genes (2244): ITGAV, ZDHHC5, CMTM4, KLF5, TGFBI, BACC1, DEGS1, TERF1, YTHDC2, CFL1, GCH1, CNIH4, PIPOX, VMP1, EPB41L2, AQP9, RBP7, ZNF557, AHRR, ZNF41, CPD, TXNDC16, TENT4A, IRF7, DCTD, ATF4, PRPF40A, MLH1, C4orf33, GTF3C6, SMIM29, WDR6, GAPT, DLGAP4, PNP, RBBP4, CTSK, SESTD1, TSPAN32, DDX21, ASAP1, RNF24, ZNRD2, GCA, POLR3D, YBX1, YPEL5, CHAC1, EML3, PDIA4, TMEM41A, MTAP, ZNF844, TIPARP, ACP2, BRD4, EEA1, HTRA3, RGS12, GART, ATP8B4, UBE2D3, PLEKHA4, IFNGR2, MORN1, HNRNPA1, ENPP2, ZNF326, FAM120AOS, ANKRD13D, PRRG2, TNNT1, SLC41A1, FAM117A, DNAJB11, ARSG, SCLY, SLA, SRA1, MKLN1, CCNG2, SESN2, ZNF362, HDAC8, GNB1, SLC39A8, ATP6V1A, GZF1, KLHL15, DDX39A, CHMP3, MT1G, SRP54, AFF1, NKIRAS1, COQ10B, ZMIZ2, MICU2, KDM3A, PHACTR2, PSTPIP2, UNKL, IPCEF1, H2BC4, SNUPN, PTS, CERS4, CDKL5, PLAC8, ADCY7, NFE2L1, MTFR1L, FAH, SKIL, UGDH, CEP63, FBXO8, VDAC1, ANKLE1, RIN3, RPS15, HSCB, PPFIA1, HMGA1, PREB, CCDC82, RNF10, BBIP1, DLG1, ITGB2, LIPA, ABCC3, PRMT1, TAF12, SPINDOC, EIF4B, ADGRD1, RARRES1, YIPF6, FGD2, NUCLEOLIN, AURKA, TBC1D23, TMEM150A, UPP1, GPI, ZEB2, TSC22D3, CINP, ASL, FOXO3, FOXN3, GUCY1A1, NPTN, RPLP0, SLC19A2, DCK, DEF8, CCT8, TESC, RAN, SLBP, SLC25A19, TNIP2, TNIP1, COX14, GSDME, HAUS4, CD300A, BTK, PRMT7, DIABLO, PARVG, AP3S1, SRSF5, UBE2L3, EZH1, HNRNPM, NABP2, ISCU, SIDT2, ZBTB10, PPP2R1A, SLC19A1, SPINT1, NIPSNAP2, RPS27A, POLD2, GPAT4, MESD, NRP2, SRRM1, C1orf54, HIBADH, AEN, SLC39A11, ARHGAP9, RALGDS, FOSL1, COA1, N4BP2L1, JAML, VPS9D1, MIB2, OAT, SNX16, MAP1LC3B, NAAA, ACADVL, IKBKG, AMPD2, INTS9, DRAM2, CNDP2, ELF2, DHRS4L2, KIAA1191, RPS12, MIDEAS, PSEN1, POLK, FAS, ABR, LDLRAD4, COLEC12, MYO1F, RHOF, SERPINB8, SQSTM1, SMIM7, POLR2A, H3-3B, MFF, SSH2, UNC119B, EIF4G2, CD74, DUSP6, NSFL1C, SLC9B2, ATG4B, PTPRJ, DNM1L, STARD5, HAGH, TRIM4, E2F7, MARCHF6, PLEKHA7, GGT1, VPS33A, ACAP3, LRP12, RNF14, SYPL1, TBK1, LDLR, MARS1, FAU, NBPF26, RNASE4, ATP13A3, SMAP2, HSPB1, NAB1, STIM2, IFT43, CFLAR, STAU2, PLSCR1, CNOT6L, CAST, LAP3, SAMSN1, CDK5, ZNFX1, NF1, LHFPL2, AMPD3, MAX, PES1, C2CD2L, ARHGEF1, CPM, MFN1, UROD, MYLIP, LBH, PCK2, GOLPH3, MAGED1, G6PD, ADORA2A, ADAM8, ANTXR2, DCXR, BRWD1, SETD2, SORD, ABHD2, DDIT4, PPM1M, WBP1L, FOXK2, DYRK3, CTSH, SCML1, PIGV, CAP1, GTF2A1, TMEM164, HAT1, TTC3, HERPUD1, BCL7C, NR3C1, INF2, MEF2A, RAB5C, ARFIP2, PVR, NR6A1, IL1B, MAP4K1, PLIN3, TMEM163, DDX5, MSH3, CSNK1D, NR3C2, PHF12, PLAUR, SPATA6, GBP1, FLT3, CRYZL1, RPL37, AP1M1, ISCA1, FOXRED1, INTS6, YPEL3, SNX8, BTBD2, NDUFV1, RAB18, SERINC5, SLC26A2, SH3BGRL3, TPD52, MFAP3, KDM5B, UBAP2L, ANAPC15, KLF10, USP19, PLXNA2, INTS4, FUBP1, UCP2, ZBED11, TDP2, UBC, NR4A3, LDHA, SYVN1, NQO2, HUS1, EMD, KLHL25, MEGF6, BEGAIN, ITGAM, PRSS36, GNB2, MAGED2, EIF4E2, P4HTM, FCHO1, MAN2B1, CDC42EP1, AP3M1, SLC39A1, EXOC7, HGS, GAB2, MYL6, ATXN7, SKP1, GSTK1, ITGB1BP1, RPAP3, OCIAD1, SELENOP, SCLT1, TNFSF9, SETD9, ZNF143, H2AZ1, CLCN7, DPAGT1, BRCA2, ARHGEF17, RPL34, HDLBP, SPTLC1, TAB2, PANK2, CNEP1R1, FAM53C, HARS2, FZD5, ELF4, CD4, TOP1, CNTRL, MAOA, TTLL3, CALCOCO1, RNFT1, SLC25A3, GUSB, CLUH, ZSWIM6, TUBA1A, CLASP2, ARL6IP1, SIRT7, SECISBP2, COPS7B, KDM8, ELF1, HAL, MLKL, HBEGF, ITGAE, SEC31A, RBPJ, APOL3, PLPP1, ARPP19, MINK1, MAN1B1, ADAP2, ATL2, MYO15B, NOCT, RCN2, CDIP1, NEURL3, H2BC5, ABHD17A, CAMK1, CD82, MAN2C1, ZNF200, ZBTB35, ENGASE, PTMA, GRPEL2, POP1, PPME1, RBFA, TNFSF8, PSMD8, HNRNPAB, TPP1, ARF1, RPS6KA1, RBM22, NBPF19, RWDD1, TACC1, PAM, FSTL3, B2M, HSPA8, DDB1, EIF4A1, OLA1, WNT2B, SLC39A10, ZC3H12A, RELT, RPL22L1, GSKIP, SEMA7A, TMEM220, SAT1, SERPINF1, RASA4, STARD10, PIGC, PPM1N, CETN3, TOP2A, TRIM36, NEDD4L, RPS29, APEX1, RPS20, NDRG1, DNAJA1, CIITA, ID1, ENDOV, PDE4D, ENO2, P2RX7, PSMB5, ATF7IP2, APLP2, SLC36A4, TXNDC17, ACYP1, ZNF410, CTDSPL2, MMP14, FHOD1, POR, IVNS1ABP, CLK1, DAPK1, ZMYM1, ALCAM, BSG, TRIM24, DGKA, NATD1, VEZT, SIN3B, ZNF44, CCDC117, GNAS, EML2, SIK3, SELENOM, KLHL22, G3BP2, CACNA2D4, RBM14, MRFAP1L2, PIAS3, MXI1, SELENOW, UNC50, ZNF524, RPL31, SF1, LRMDA, MYCL, RAPGEF2, BRF1, CISD2, PABPC4, ZNF18, HLA-DQB1, ZFX, MAGOH, GRPEL1, COQ7, TNS1, SRRM2, OPA1, MALT1, GSTM3, EIF5A, EMILIN2, MAPK3, DAG1, RGL1, SFMBT1, THAP9, SLC27A1, PGRMC2, RTN4, RNF19A, ACAD10, DBNL, ZNF644, GALNS, C2CD3, CDC42SE2, LRRFIP2, ABCC5, EPM2A, ERICH1, PIEZO1, MICALL2, OSBPL9, ARPC1B, IFI44L, UBAC2, USP39, MAEA, ICAM4, PTBP3, LOXL3, SVIL, WDR11, SPTAN1, LOC102724023, PARP16, NACA, SEMA4B, KCTD5, FBXL14, PRDX1, LDLRAD3, RNPS1, NSMAF, TNFRSF12A, CPEB4, TLK1, RRM2B, IL10RA, UPF2, GATAD2A, OGT, NT5C3A, HYI, ZNF235, PDK3, BAHCC1, MICAL1, UHRF2, FPR1, YPEL1, SEMA4D, FN1, TOR1AIP1, ERRFI1, NFE2L2, RNF4, NOP53, PER3, KDM2B, APEH, S100A11, ZCWPW1, ZNF672, GADD45B, RFTN1, TNFRSF10A, BTN3A1, ECE1, EMC3, GADD45A, SEC61A1, CHD9, SSR2, KIAA0513, TKT, CSRNP2, UAP1, ADGRE2, ADAP1, CLPTM1, CREB3, CCR7, RPS3A, VIM, FUNDC2, TNFSF13, MYL12B, PLTP, ST3GAL1, MYL12A, GORASP1, PIM3, RPS7, MDFIC, ZNF337, RAD51B, DGAT1, CCDC88C, FUT7, PTBP1, FXYD6, LIMK2, SORBS3, C11orf58, INSIG1, PPIL2, CDK2AP2, NARF, LPAR6, AHCYL1, GPNMB, PTPA, SLC25A37, VSIG4, MBD5, TUFT1, TBL2, TVP23B, NUTF2, HEY1, ATP2A2, EIF3G, SHKBP1, TSC22D1, RHOH, DYNLL1, EIF3F, VSIG10L, CD47, MORF4L1, CNP, LGALS1, SLC17A9, TPI1, ARRB2, ZNF207, SCAF1, CEMIP2, FAM53A, SELENOS, UPB1, SMS, NBPF9, PCED1A, STK25, SLC20A2, TANK, FMN1, HNRNPLL, HSBP1, ENC1, GBA2, SSR4, MYD88, ZNF181, GEMIN6, DDIT3, IMPDH2, RIPOR1, PITPNB, TRAPPC14, RETSAT, TTC23, HSPE1, CFDP1, ZNF821, RMP64, SLFN5, ZDHHC24, C2orf42, PMAIP1, ITPA, PSMG2, USP45, GAS7, IKZF5, TMEM165, SPG7, ADK, CAPNS1, CDC42EP3, FAM222A, PCBD2, AKTIP, PANX2, MANF, DHRS12, BCL2L11, SIRPB1, CCNE2, TMEM268, SCYL3, SERPINH1, TAF1C, KLC4, GIT2, MECP2, RHOT1, GNB4, TUBB6, ATP6V1H, NEK6, GGA1, RUVBL1, PLXNA3, TRIP10, ABTB2, DYNC1LI1, BRI3, PARP15, AK9, PAPOLA, EMB, GRB2, BICD1, LPAR3, TSPYL2, TMC6, MBD4, CXCL3, DDA1, RASGRP1, PSMA3, SIN3A, EAF2, CYTH2, CEBPZ, FAM76B, ZNF92, PICALM, NDUFS7, TIMM10B, ATP1A1, LRCH4, CEMIP, CALM1, RXRA, FKBP2, GRB10, SPECC1, NUDT4, UBE2B, ATG10, RB1, PITRM1, SLC25A45, MXD3, CHORDC1, TXNRD1, MAP3K20, WDR82, UBE2S, CANT1, SPTBN5, ASRGL1, CDH23, KATNBL1, CNBP, AMER1, PLCB2, OAZ1, ZNF688, FH, NXF1, SLC20A1, RAD52, PIK3R1, TRIM16, ARPC5L, GSTCD, SULT1A2, TRIM66, GTPBP1, TEPSIN, HK2, GMFB, TCP1, CBX4, TMEM107, C19orf12, CENPS, IK, NFKBIZ, GALNT11, RPL12, PIF1, SREBF1, DMTF1, MBNL1, SELENOK, TFB1M, CRADD, CCNL1, AKAP8, RPL37A, RALA, NFYC, TFEB, CA13, ERCC3, TUBA1C, TVP23C, LTA4H, TGFA, MAGOHB, ATF3, NDUFC1, HSP90AB1, GTF2B, AKR1B1, ENOSF1, UTP20, DIPK2A, TENT5C, LSM5, SEC24D, ATP6V1G1, PEAK1, PDLIM7, CS, NDUFB5, PIK3AP1, MTRFR, RUSC1, CCNK, NUP214, CHD7, GALE, RPF2, CCNA1, NUSAP1, SLC35B1, BLOC1S6, PRKCA, HSPA9, TMC8, AGBL5, IER3, GANC, CD63, NTMT1, NRP1, E2F3, NT5DC3, CD22, KNTC1, AOAH, YME1L1, CTNNB1, INTS11, ACAT2, AP4B1, PKIB, TFRC, DCAF6, PLEKHF2, RETREG3, ALDOA, TSGA10, SLC4A2, RNF38, ABRAXAS1, IDO1, CSDE1, LITAF, TUBB4B, MKNK2, PABIR2, UNC93B1, PDPK1, RAB11FIP4, CLK3, ZCCHC7, CTSZ, DHRS9, CTSD, ADGRA2, SOCS3, H4C8, ODC1, CCDC59, AK4, DST, MARK3, TBXAS1, SLC25A33, GK5, CCDC149, SCRN2, SSR1, EIF3J, TCP11L1, RDH10, NFKB2, TMEM123, CCDC137, POLR1E, PNKD, UBB, GPS2, TLE1, SEPHS1, RPL10, MT2A, PCSK5, MIA2, TRAF1, RTN2, NMI, KEAP1, PML, ABCA7, ZCCHC8, ABCA6, PTTG1IP, BOLA1, DBI, EXD3, VMA22, COXFA4L3, TET2, P4HB, INTS6L, FBXO45, PPP1R3E, MNMIP1, KCNE3, EEF1B2, IDS, EPHX1, CDKN2B, ZFAND6, TSTD1, NR1H3, ST6GALNAC2, SIPA1L1, EPB41L5, GSPT1, RELL2, COQ10A, CDK5RAP2, AP3S2, ACOT11, RBM4, ARRDC2, UGP2, STK36, NAPG, TRIO, MAD1L1, HIC2, PPA1, GLA, KDM4C, AQP3, SMPDL3A, XAF1, OSGIN1, KMT2D, BZW2, TM2D3, FRY, ALAS1, FASTKD4, TGIF1, TK2, DTNA, GRN, DDX18, PC, AHCY, PIK3R5, TNFAIP8, CD226, RPL24, GXYLT1, LIMD2, SELENOT, MATK, MRPS24, STAT4, PFKFB3, YWHAQ, AVIL, VEGFA, UBXN11, SESN1, LSS, NR1H2, CACYBP, CREM, DHX58, PLPP5, TAF1, ERN1, PLK2, DOCK8, GAK, CARS2, AP2A2, PDE2A, ZNF280C, MVP, CCSER1, PSD3, SNRNP200, SCN1B, HAGHL, IFT46, NFKBID, ADAM19, DNAJB4, TARS1, DCPH1, CASP5, ERP29, UBA6, ACTG1, GGH, MS4A6A, PACS1, MAT2B, SIAH1, TXN, COMMD4, VDR, GLUL, CCNI, NETO2, TRAF3, PDP1, CXCR4, PNKP, NPM1, COQ8B, SNX1, CPQ, KANSL1L, EIF5, NACC1, RIPK1, PRXL2C, SORL1, MAML1, ZNF706, CD40, EFCAB13, PDE4DIP, CTNS, ZDHHC6, FAM107B, MAD2L1BP, NAP1L4, GPD2, STMN1, ARG2, GNPTAB, RPLP1, DUSP2, HSD17B11, ESCO2, SIGLEC7, CD55, ZNF43, GLIPR2, KPNA2, EFCAB11, NAV1, FLVCR2, ANKZF1, NET1, RIPK3, CCDC9, FGD4, CHID1, ADGRE1, JPT1, ATP2C1, ARL6IP6, FLYWCH2, ANKMY1, ARHGAP32, NSD1, IP6K1, SIGLEC15, QSOX1, YTHDF3, ZNF335, ABCB8, SLC16A1, ATG16L2, MCRIP2, RPL4, NOP56, RBM6, SERTAD2, ZNF577, KDM6A, ATP6V0C, TMEM50A, CASP4, NRIP3, SLC35H1, SPSB1, SYNJ2, PTGS2, LTB4R2, KCMF1, USP20, NCOR2, SEC14L1, PIGX, HIP1, STK24, SLC7A7, TUBA1B, TPK1, CCDC32, NEK3, TMX4, THAP1, ZP3, TTC19, SRGAP3, MLLT11, PCGF3, RNF31, UXT, LCP1, HDAC9, RHEB, DDX41, PYGL, REX1BD, LPXN, NECAB3, GSDMD, ATAD2B, BTG2, PBX4, ZNF70, HMGB1, MTHFR, ZNF771, ORMDL2, SLCO4A1, TBCD, FYB1, CD48, GBP3, HMGCL, PRKCD, DNTTIP1, UNC13D, MAP4K2, SNAI1, PHACTR4, AGAP3, FARP2, MRPL51, CST3, RBMX, PRKCE, MS4A7, SRSF2, HMGB2, HNRNPDL, TRIP12, ACD, PLK3, CSF3R, PRKAG1, PPOX, SAE1, MYOF, SPMIP4, AP2M1, GRAMD1A, ZKSCAN7, OBSCN, MAPRE2, SLC39A9, CHTF8, CAPRIN2, HYLS1, FSD1L, ANKRD46, OSGEP, NECTIN2, SUPT5H, PHYH, RNPEPL1, ADARB1, KANK1, ADAR, KIAA1328, RPS5, CYP1B1, CALR, FBXL5, RPLP2, CORO1C, GSN, POLM, ARL6IP5, CHI3L2, DPYD, ANKRD37, ATM, APTX, MCTP2, ZC3HAV1, SNRPG, TCTA, FAAP20, UMAD1, APMAP, ETF1, FUT8, TLE4, PMM1, SIGIRR, UBALD2, CAAP1, PHLDA1, GEM, FAM174C, ACOX1, ITGB7, TMEM170A, CELF1, FASN, SNX9, PRKRIP1, INPPL1, ECPAS, ATF1, TMEM45A, LSM4, CYRIB, SLCO4C1, CDK10, NECAP1, KPNA3, SZT2, CD274, POM121, ATP1B3, NFKBIA, LAT, PARP8, ZCCHC9, PSME1, ELP6, CTBP2, FAM177A1, IL7R, OASL, ANKRD6, PTPN2, CKB, SIRT2, EPHB4, EPB41L3, NUMA1, RPS3, BAG3, FBXL20, ATG2A, LACC1, ZFYVE26, TP53I13, PXN, BAG6, HNRNPH1, SIRT1, IL19, EGLN3, SEM1, IAH1, IFI16, TNFSF15, BAIAP2, VCP, USP38, ENO3, DHRS7B, CPAMD8, PHC2, DNAAF11, PTTG1, SLCO2B1, ITGA1, TOP3B, NEDD1, NCOA1, SIRT6, SRSF3, MCMBP, NCOA3, DUSP5, CASK, ERLIN2, TMBIM6, ARMC1, SNX10, POLR2H, BID, NIT2, VRK3, TMEM14B, PDK1, TKFC, LETMD1, BAZ1A, CEP135, CCND3, SZRD1, SUPT4H1, MAP3K8, EIF3E, ANKRD36, BCAP29, LRRC8A, ITGAX, BPGM, AKT3, PSMD13, SLC35B2, SF3A2, CCDC159, GCLC, RPS6, PPP1CA, HMG20B, CCNE1, RPN2, GTPBP2, ERI2, DTX2, ACYP2, FPGS, ZNF669, SLC1A3, TMEM243, VILL, CSRP1, STT3B, SPACA6, UBXN2A, BRAP, C16orf86, TMEM63B, CRAMP1, UBTF, EI24, PELI1, SLC7A5, PHTF1, BORCS8, RPL23, GFOD1, MBP, TCF4, PSD4, FAM234A, FLII, RAB13, GADD45G, MS4A4E, WDR47, ZFP36L1, CTSL, RBBP6, GPX1, DYRK4, STX8, RPS2, NUP62, TRNT1, PRKAR1A, PTPN12, AMD1, SRSF1, HSPD1, CDK19, DNAJC2, STAT5A, RRAD, CLIC4, BCL2L13, DGKZ, OLR1, DMXL2, GATM, UPF3A, TMEM71, MAP3K4, SLC4A7, CHKB, NOD2, TP53INP2, ATG2B, DALRD3, NBPF15, PAF1, ZBTB42, CYP20A1, ERBIN, PCDH9, INO80, MEPCE, COQ9, GLS, SYNCRIP, JOSD1, ANO6, CHCHD7, FMNL1, GPBP1, TRAFD1, LIG3, NUDT22, SURF4, RPL8, MELTF, OARD1, PRR14L, VAMP1, TNFAIP3, TYROBP, SLC16A3, SETD3, SRGAP2B, SEMA3C, DNAJB1, APOO, PKM, XIAP, PARN, MXD1, MYO18A, PLGRKT, HCK, NOL3, MT1X, LZTS2, ASF1B, TPRA1, PDPN, MAP1A, MAT2A, LYRM1, UBR4, SUN2, NFATC1, MOB1A, HNRNPUL1, UBE2A, SIDT1, BET1, CSRP2, SAPCD2, RPS8, GALNT6, FAM117B, SPCS2, ARHGAP24, SLC2A5, RAD9A, BSDC1, ELOF1, HYCC1, PDGFB, RAP2C, CDK2AP1, PLEKHB2, AHNAK, KCNAB2, ZNF891, ACO2, SOD1, BCL3, GASK1B, PPP1R14B, SACM1L, SLC12A8, DYNLT3, SERPINB1, NDUFAF6, BRD3, KCTD9, EDEM1, NDUFB4, HSD17B7, FKBP5, IDI1, METTL15, ASXL1, DLC1, DBP, ANPEP, NREP, TXN2, NDUFAF3, IFRD1, C12orf57, SC5D, MARCHF3, ATG7, PEF1, UBE2I, MAGI3, RBM15, BRIP1, SETDB2, CASP7, GDI1, ULK3, TRA2A, SLC2A3, RUNX1, ADAM12, DYNLRB1, ZFP36, PIGQ, RAP1B, SFXN5, SKIC3, RTCA, SMAD5, GINS4, HEXB, ABCB1, PDZD7, GNG5, ASPH, MFSD11, RND1, MED29, DNAJB6, LSM1, RC3H2, RGS14, VMA12, ANLN, EBI3, TRIM23, FADS3, POLR1D, DNAJC11, RANGAP1, TM9SF4, RAB5A, AK2, FNDC3A, MSANTD3, PCMT1, DCLRE1C, COG4, ATXN2L, ACSL3, DCUN1D5, STRIP2, ASNS, TAPT1, IRF4, TNFRSF10D, C11orf68, NASP, PRKAG2, GRAMD4, MAMLD1, TRAPPC4, IFITM10, MAML3, FBXO34, SULT1A1, RPL18, RABGAP1L, PHAF1, MITD1, FBXL12, ZBTB25, LRRFIP1, FOXP1, SLAMF8, CKS2, ACER2, SIMC1, MRPL2, KRI1, C11orf21, FNDC3B, QSER1, RPL3, WDR73, ERC1, EXT1, DENND1A, ERO1B, TRANK1, PAPLN, PBXIP1, SLC1A5, RAB11A, GRIPAP1, TENT5B, AHCTF1, CD44, CPEB2, PRPSAP1, CCDC9B, FGFR1, LUC7L, ADM, CXCL8, EIF4E, NDUFV2, FDPS, LMO2, RHOBTB3, HDAC6, ZGPAT, TP53I11, HAUS8, DNM2, NXT2, CSNK1E, SLC12A2, SLC9A9, HIF1A, TCTN1, SNAPC2, BAD, NDEL1, NBN, ACER3, MAGIX, RCSD1, TBC1D5, UBE2J2, SELENOI, MCU, E4F1, TNIK, WDR5, ZFAND5, KLHL8, TIGD3, POLR2B, BNIP2, CGRRF1, IL4R, IL15RA, CBLL1, CSNK1G3, OTUB1, GOLGA4, RGS16, PTGIR, S100PBP, PIN4, METTL21A, PEX11B, AGTRAP, AKAP1, GFPT2, SH3GLB2, C21orf91, ATG13, FCGRT, MAFF, MMP19, BNC2, RPL28, MCEMP1, ACSL1, XBP1, CXCL2, BACH1, SULF2, CYB561A3, ZNF875, LRP8, DOCK4, SLCO3A1, MRNIP, DRC8, FNIP1, CYLD, MAP2K3, NBEAL2, ABHD5, SWT1, PRKAR1B, CDC42EP4, SIRPB2, SLC3A2, DDX3X, PRKRA, PRUNE2, URGCP, STRADA, ETS2, HOMER1, GAPDH, USP36, PNPLA2, KLF2, KIFBP, NUMB, ITM2B, ZNF576, RFX2, EPAS1, USPL1, ITSN1, MYBL1, H2BC6, MIDN, POLR2D, TOB1, RPL26, NR4A1, HILPDA, EPB41, IPO5, IFT25, METTL6, BLCAP, HMGCS1, ATG9A, COMT, XRRA1, BCAR3, OXR1, RTL5, LRRC8D, HEATR5A, RNF13, EHD1, RACK1, TMOD1, ARMC5, TUBE1, JUP, OSBPL5, KHK, SOCS2, SLC26A6, MCL1, PPP6R3, DESI2, PSMA6, ZNF83, RGPD8, MAD2L2, ACTR3, AKT1S1, FES, NDUFS8, CPPED1, RPL27A, TUBA4A, ACTN1, EPHB3, MAPKBP1, ISG15, NAP1L1, TNPO1, GPR137, STX4, PYM1, POMT1, TIPIN, SLC25A5, ING1, TNS3, SRSF11, CRISPLD2, ITGB1, IL18, PSME2, AFMID, LMNA, TECPR1, CCDC157, SLC35E3, YLPM1, CXCL16, DDX59, SCOC, RPL19, ZNF697, BTG1, STAT1, ATP2B1, LIN37, ITGB8, ADGRE5, STAT3, SLC7A6, TTLL4, SFI1, PTGR1, NCOA7, TNK2, LRRC23, DNAJB2, MLF2, BSCL2, GDF15, ZNF790, PIGP, RPS27, CCNYL1, RNF130, SGMS1, WWOX, SHOC2, SERPINB2, BEST1, IRGQ, SIL1, GLRX, MRPL18, MED6, SYTL3, SEPTIN9, GNAI2, TOB2, STAB1, KCNK5, TM6SF1, STRN4, CHMP2B, KLHL36, AP1G1, TMEM91, NECTIN1, TNFAIP2, LONRF1, RASSF1, SMU1, TMEM219, SLC6A8, DOCK10, MRPL20, CDKN1A, ARF4, THBS1, CIRBP, HARBI1, STOM, TGOLN2, SLC49A3, ZNF480, UBE2F, LIN52, ELOA, RPS24, LRG1, CAMTA1, CITED2, PAN2, RASL11A, MRPL23, RASSF5, CLDND1, TMEM9B, ZBTB1, TPGS2, PTPN22, IL32, EEF2, NEMP1, ARHGDIB, ELOC, MT1F, SELENOF, MLXIP, MEX3C, ACTB, SEPTIN10, TNRC6B, HSP90AA1, BCL7B, JDP2, ID3, CBX7, ACP5, TNFRSF10C, RPS4X, FSCN1, WTAP, CDK12, BAG1, PIAS2, TMEM11, IMMP1L, ADCK5, CTNNA1, CYCS, SUPT20H, BAMBI, EMP3, PPP4R3B, TMCO6, PARK7, EVL, USB1, ADCY9, ZFTRAF1, BRMS1, BCL2L2, GYG1, MAP3K6, SCAP, STARD13, FRMD4B, REV3L, NSUN6, FDFT1, MAPK8IP3, P2RX4, TMBIM1, LEPROTL1, ATXN2, SMG9, RPL41, SMYD3, CCM2L, WARS1, PRMT2, CORIN, RHOC, HES6, SLC45A4, MFNG, ZC3H10, TMEM250, LIG1, FABP5, RUVBL2, COQ8A, LMBR1L, RBM8A, ACSF2, MVD, EFTUD2, PHF19, ABL2, NCKAP5L, ANXA5, F3, REEP5, PSAP, NISCH, G3BP1, COX17, ARHGEF2, TUBB2A, PLEC, DDX60L, ERGIC1, ULK2, CCDC12, SIKE1, FRMD6, CPED1, NAA38, SUB1, MRPL30, CAPN1, PARP10, ISG20, TCF3, PCTP, STT3A, DOCK2, MYADM, TAGLN2, SNU13, ZNF446, DNAJA4, CCDC174, IFI44, EIF1, WDR1, DOK1, CD14, PBRM1, CDC23, RFWD3, CHD4, MORF4L2, DNAH1, CDKN2AIP, TCN2, PSMA1, EZH2, MYL5, NAMPT, DGLUCY, RPL6, PTER, SCAMP2, SAP18, KLHL21, LTBP3, ERF, PLEKHA1, TFEC, TBC1D4, TSPAN31, ACTR3B, NLN, FBXL15, SGK1, CORO1A, SKIC8, LRRC28, COX20, OTUD6B, GOSR2, HMOX1, BOD1, TPT1, RBM5, SLC25A25, CATSPERG, ACSL5, MMP24OS, CSF1R, HACL2, RSAD2, ARHGEF10L, IMPA1, TMEM69, TMCC1, ARPC4, BUD23, SEH1L, DPEP2, SYNPO2, S100A6, PIK3R3, HLA-DQA1, MCFD2, MARCO, TRAF5, WIPF1, FUS, MROH1, MDM2, METTL22, SLC38A2, MSR1, MAN2A2, TENT4B, THAP6, DPYSL3, SNAPIN, CBFA2T2, MACF1, HES1, C19orf25, LRP1, ICE2, FKBP4, WDR74, SLC35F5, SERF2, CALCOCO2, MBD6, RO60, CNNM2, NIPBL, TAF4B, VNN2, RNF103, RNF215, TWF1, CCM2, ALG13, ABCF2, ZFPL1, APOL2, VPS26C, THADA, TIAM2, ITPR1, TAOK3, PDCL3, ARL4A, ATP9B, CRIM1, RPL17, CD38, TRAPPC2B, IL21R, DNAJC6, CTPS2, HNRNPF, UBE2Q2, WAS, PSMA2, GAB3, MTNAP1, JRK, MAP3K11, ANXA2, ID2, SLC38A6, ARHGAP27, TEX10, FCN1, HNRNPA2B1, GYS1, ZNF569, AKAP13, SMTN, TBC1D1, NADK, ARHGAP26, NIFK, CNKSR3, PIWIL4, DMAC2L, MTA2, MTX1, IL1R1, SRSF7, BCL11A, CAPN2, FOS, SLC9A1, BNIP3L, RAP1GAP2, ZNF7, B4GALT4, CYB5A, BLOC1S2, PCSK7, RBM33, IRF1, TIMM44, PAPSS2, C1R, RIN2, NCBP3, DLD, CDC42, TAMALIN, ADPGK, MRPS35, MCM5, NGLY1, CTSB, PDE8A, FIZ1, BMAL2, RBM23, NCOR1, ACLY
